Paper: PMC1574318
Source: Rummagene, which extracts columns of genes from supplementary tables. Genes are given as human symbols even where the study used another organism, and not in the table's order.

Column: 1471-2164-7-181-S2.xls-Sheet1-Gene_Symbol
Caption: 4 arrays before treatment and detected ("Present") on all 4 arrays after treatment [see **Additional file 2**]  Additional File 2Probe sets re-expressed by 5-aza-dC. Probe sets that were re-expressed by 5-aza-dC treatment are shown (see Methods for details)  Click here for file
Genes (135): ACTRT3, ADCY7, AKR1C4, ALDOB, ANGPT2, ANGPTL3, ARL11, ATF5, BCAT2, BEX4, CCDC8, CCNA1, CD14, CDK10, CEL, CEP15, CHMP1B, COL21A1, COLEC11, COX8C, CT45A1, CTLA4, CXCL11, CXCL12, CYP19A1, CYP2R1, CYP3A4, CYP3A7, DAZ2, DAZ4, DAZL, DIAPH2, DNAJA4, DPPA3, ECHDC3, EIF5A2, ETFDH, ETV7, F11R, FAM162B, FAM50B, FCER1G, FMR1NB, FOSL2, G6PC1, GAGE5, GALC, GCNA, H2AJ, HAL, HDHD5, HORMAD1, HSPA2, HTATIP2, HYI, IGFBP2, INPP5D, KCNV2, KHDC1, KLHL13, KRTCAP3, LAPTM5, LRCH4, MAGEA3, MAGEA4, MAGEA6, MAGEA8, MAGEA9, MAGEB6, MBD3L2, ME1, MISP, MITF, MLF1, MMP24, MR1, MSN, NAT8, NDN, NDRG2, NEFH, NKAPL, NNAT, NQO2, NSD1, OCIAD2, PAGE1, PASD1, PHF11, PKIB, PLP2, PRAME, PTGR1, PTH2R, PXMP4, PYCARD, RAB34, RASGEF1A, RCN3, RIPOR2, S100A4, SCN2A, SDCBP2, SH2D1A, SLC23A1, SLC6A16, SPINT2, SRI, SSX1, SSX4, SYCP2, SYT11, TACC1, TAGLN2, TCEAL3, TFPI2, TIGD7, TLR2, TMEM200A, TPCN2, TPM2, TRIM43, TRIM48, TRIM49, TRIM59, TRIP6, TSPY1, TSPYL5, TSPYL6, VCX2, VIM, YBX2, ZNF22, ZNF75A, ZSCAN4

Column: 1471-2164-7-181.nxml--Gene
Caption: were tested for uniqueness by aligning them against the human genome using NCBI BLAST [7**6**]  Real-time RT-PCR products. Positions are relative to the translational start siteCDK10CEBPACEBPBCHGACYP3A7GSTP1H19NNATPKIBS100A4TSPY1
Genes (10): CDK10, CEBPA, CEBPB, CHGA, CYP3A7, GSTP1, NNAT, PKIB, S100A4, TSPY1
